Gene lists read by software from the paper's tables and supplementary files (Rummagene). Names were converted to human gene symbols, whatever the organism studied; row order is not kept.

Genes (5): FBXW2 FBXW4 FBXW5 FBXW7 FBXW8
Column: v1.xml-Table_1-F-box

Genes (7): FBXL12 FBXL15 FBXL2 FBXL4 FBXL5 FBXL7 SKP2
Column: v1.xml-Table_2-F-box

Genes (11): BRCA1 CCP110 DLGAP5 EID1 KDM4A MDM2 NUSAP1 PAWR RRM2 TP53 TP73
Column: v1.xml-Table_3-Substrates

Genes (11): CCNF FBXO11 FBXO21 FBXO22 FBXO3 FBXO31 FBXO4 FBXO44 FBXO45 FBXO6 FBXO7
Column: v1.xml-Table_3-F-box

Paper: PMC4798898
